Paper: PMC12272416
Gene lists read by software from the paper's tables and supplementary files (Rummagene). Names were converted to human gene symbols, whatever the organism studied; row order is not kept.

Column: mmc2.docx-2-Gene
Genes (49): AHNAK, ANTXR1, CADM1, CCN5, CEMIP, CLEC7A, CLU, COL6A2, COL6A3, CST3, CXCL12, DOK2, DRAM1, EGR3, FOS, FPR3, FTH1, GALNT1, HCK, HEG1, HEY1, HTRA3, IGFBP4, IGFBP7, JUN, LIF, LILRB1, LUM, MEST, MMP2, NPR3, NRN1, PABPC1, PDGFB, PTAFR, PTGS2, RHOBTB3, RPS26, SCARA5, SDS, SEMA3C, SERPINF1, SIRAL2, SNCA, TIPARP, TMEM176A, TNXB, TPD52L1, TXN
